Paper: PMC4015844
Source: Rummagene, which extracts columns of genes from supplementary tables. Genes are given as human symbols even where the study used another organism, and not in the table's order.

Column: 1471-2148-14-30-S8.xlsm-Feuil1-Gene_ID
Caption: below. The full gene names and detailed genomic locations are given in Additional file **8**  Additional file 8: Table S4Names, references and locations of the genes used in the synteny analysis of the kisspeptin receptors (KissR) genes (Figure 7)  Click here for file
Genes (47): ARID3A, ATP6V0B, B4GALT2, CAMSAP3, CCDC24, DIRAS1, DIRAS2, DIRAS3, DPH2, EIF2B3, EPHX3, GADD45A, GADD45B, GADD45G, GLIS1, GRIN3A, GRIN3B, ISCA1, KDM4A, KIF2C, LPAR1, LPAR2, LPAR3, MED16, NOTCH3, PALM, PALM2AKAP2, PALM3, PALMD, PLPPR3, PSAT1, PTBP1, PTBP2, PTBP3, PTCH2, PTPRF, RAB3D, RETN, ST3GAL3, STXBP2, TMEM259, TUT4, TUT7, WDR18, WIZ, XAB2, ZNF644

Column: 1471-2148-14-30-S7.xlsm-Table_S1-Gene_ID
Caption: neighbouring genes. Kiss genes are named according to our proposed nomenclature (Kiss1 to Kiss4, [1**7**)  Additional file 7: Table S3Names, references and locations of the genes used in the synteny analysis of the Kiss genes (Figure 4)  Click here for file
Genes (44): ABCC9, ALDH16A1, CMAS, GOLT1A, GOLT1B, GYS1, GYS2, KCNA7, KCNC1, KCNC3, KCNC4, KCNJ8, LDHB, MYBPC2, MYBPH, NAV1, NAV2, NTF4, PIH1D1, PIK3C2A, PIK3C2B, PIK3C2G, PLEKHA4, PLEKHA5, PLEKHA6, PLEKHA7, PPFIA1, PPFIA3, PPFIA4, PPP1R12B, PPP1R15A, PPP1R15B, PTH2, REN, SPX, STRAP, SYT10, SYT3, SYT6, SYT9, TEAD1, TEAD2, TEAD3, TEAD4
